Paper: PMC7873873
Gene lists read by software from the paper's tables and supplementary files (Rummagene). Names were converted to human gene symbols, whatever the organism studied; row order is not kept.

Column: Data_Sheet_1.docx-2-Gene_symbol
Caption: evaluated after 4 courses DAC treatment in 3 matched MDS patients (n = 3) (**Supplementary Table 1**)  Click here for additional data file
Genes (84): NFKB1 IL2 MYD88 TBX21 CD14 RIGI CD8A FOXP3 IFNGR1 RORC TNF TLR6 MAPK1 CCL5 CSF2 CCL2 MX1 IL5 TICAM1 IL1R1 CD4 STAT1 MBL2 STAT4 TYK2 HLA-E CD86 TLR9 IFNA1 TLR2 TLR7 CCR4 MAPK8 CXCL10 CXCL8 TLR3 TLR1 CD40 IFNG NLRP3 CCR6 STAT6 NOD1 STAT3 CD80 MPO TLR4 IL17A C3 LYZ NFKBIA IL1A TLR5 ITGAM TRAF6 CRP FASLG JAK2 IL13 APCS CASP1 SLC11A1 IL18 CD40LG CXCR3 NOD2 IFNB1 IL6 IRF7 HLA-A IL1B LY96 GATA3 CCR5 IFNAR1 TLR8 IL4 IL23A IL10 CCR8 ICAM1 RAG1 IRAK1 IRF3
